Paper: PMC12385676
Source: Rummagene, which extracts columns of genes from supplementary tables. Genes are given as human symbols even where the study used another organism, and not in the table's order.

Column: genes-16-00868.nxml-Table_4-Candidate_Gene
Genes (12): TMEM132C, ZNF92, FXN, GLT1D1, ZNF451, BRWD1, NPEPPS, KIF25, FRMD1, PSMG1, SLC15A4, TPRN

Column: genes-16-00868.nxml-Table_5-Gene
Genes (7): PSMG1, TMEM132C, NPEPPS, KIF25, ZNF92, ZNF451, TPRN
